Gene lists read by software from the paper's tables and supplementary files (Rummagene). Names were converted to human gene symbols, whatever the organism studied; row order is not kept.

Genes (12): MEX3C, LIN28A, MVP, QKI, AGO2, TERT, IGF2BP1, FUS, PDCD6IP, ANXA2, YBX1, NUCLEOLIN
Column: JEV2-10-e12043.nxml--Protein
Caption: Six members of this RBP family emerged in association with EVs: hnRNPA2B**1**  Technical and biological indications about RBPs identified in EVshnRNPA2B1hnRNPC1hnRNPGhnRNPH1hnRNPKhnRNPQ (SYNCRIP)YBX1HuRAGO2IGF2BP1MEX3CANXA2ALIXNCLFUSMVPLIN28SRP9/14QKITERT

Paper: PMC7769857
